Paper: PMC4614790
Source: Rummagene, which extracts columns of genes from supplementary tables. Genes are given as human symbols even where the study used another organism, and not in the table's order.

Column: kccy-14-11-1033596.nxml--Unnamed_0
Genes (6): KRAS, PTEN, EGFR, CDKN2A, APC, TP53
